Gene lists read by software from the paper's tables and supplementary files (Rummagene). Names were converted to human gene symbols, whatever the organism studied; row order is not kept.

Genes (10): YTHDF1, VIRMA, YTHDC2, ZC3H13, METTL14, WTAP, METTL3, FTO, ALKBH5, YTHDF2
Column: 12943_2023_Article_1782.pdf-5-Regulator; 12943_2023_Article_1782.nxml--Regulator
Caption: of certain key genes and activating or inhibiting certain signaling pathways (Fig. 4; Table **1**)  The functions of m6A regulators in therapy resistanceALKBH5WTAPMETTL3KIAA1429YTHDF1YTHDF2FTOMETTL14ZC3H13METTL3/METTL14YTHDC2

Paper: PMC10233906
